Gene lists read by software from the paper's tables and supplementary files (Rummagene). Names were converted to human gene symbols, whatever the organism studied; row order is not kept.

Genes (11): AGBL1 C9orf50 CHL1 DMD DTWD1 FOXD2 LGALS2 MAGI2 POU5F1B WDFY4 ZDHHC14
Column: v1.xml-Table_3-Unnamed_3

Paper: PMC3627503
